Paper: PMC3116188
Source: Rummagene, which extracts columns of genes from supplementary tables. Genes are given as human symbols even where the study used another organism, and not in the table's order.

Column: ijms-12-03237.nxml--Gene
Caption: S1P1–5 or LPA1–3, using the primers sets (MWG Biotech/Eurofins AG, Ebersberg, Germany) outlined in **Table 1**  Primers used in this studyS1P1S1P2S1P3S1P4S1P5LPA1LPA2LPA3ICAM-1CCL26-actin
Genes (10): LPAR2, LPAR3, S1PR5, LPAR1, S1PR3, S1PR1, S1PR2, CCL26, ICAM1, S1PR4
